Paper: PMC10005898 (part 1 of 3)
Gene lists read by software from the paper's tables and supplementary files (Rummagene). Names were converted to human gene symbols, whatever the organism studied; row order is not kept.

Column: JCB_202201027_DataS1.xlsx-Accepted_summary-Gene_names
Caption: of these two sets with our list is indicated in Fig. 1 C and **Data S1**  shows T-test significant YFP-PML+ATO/WT U2OS+ATO  Click here for additional data file
Genes (2056): WDR46 CTNNBL1 BUD23 EEFSEC CDK18 NOP53 ZNF326 HNRNPA1 CLK3 MCM3AP KDM5B ZNF512 POLG LZTS3 ACTL6A ZNF185 ELAVL1 SCD5 MED19 DCLRE1B CNP TP53BP2 SLC25A12 TERF2 TIAL1 SLX4 SUCLG1 LGALS3BP SUGP2 ZFYVE1 STRBP SGF29 DCAF1 ZNF652 MED16 EMD ARMCX3 HNRNPH3 ILK AP3M1 PYGL LAS1L MYEF2 ARHGAP21 CDK9 AFG3L2 IRF2BP2 PCNA CCT5 RBM25 ALDH6A1 SFXN1 SLC39A7 TINF2 CCT7 MAGED2 TOR1AIP1 RNF213 FDXR KTN1 STAU1 GET3 EXOC6B CTCF EP400 DMAP1 ATXN2 BPTF H4C1 NOC4L LSS GLI2 CCT8 NUP62 PRKCD CHTF18 INTS4 NOLC1 ACTR2 BUB3 NFXL1 ZNF281 FOXRED1 MYH10 PHB2 LIMD1 CPNE3 LIG3 SUCLG2 XRCC1 LIMS1 SLC30A7 TAOK2 PBRM1 CCT3 IRF2BP1 TJP2 PDLIM5 PLAT ZC3HAV1L HSD17B10 FAF2 PAICS HEATR1 ZFHX3 ZMYM5 INF2 DNMT3A THOC6 NSA2 KCTD15 FLII MLF2 RUVBL1 CCSER2 KCTD10 HSPB8 CNOT12 ACTN4 USP34 SAP30BP SLC25A1 GEMIN5 PABPC4 XPC LTBP4 NDE1 HIVEP2 SMPD4 MPRIP TRIM21 RBM15B RPS18 APOOL SENP6 DSG1 UPF1 MAP1A CDC23 GAS6 GLE1 SHKBP1 NUP188 DRG1 PLOD3 EHD4 SETD2 ING5 NDUFV1 DTX3L RBBP5 SETDB1 FBN2 MED24 API5 SAMHD1 HNRNPC EPB41L2 NUP98 VARS1 NDC1 PTCD3 GLYR1 PSMC6 UTP3 NOC2L METTL17 POGZ NARS1 TNPO1 SOAT1 TRPS1 ZNF598 NUP88 THUMPD1 METAP1 YTHDF3 SNRNP200 PSMC3 SRSF10 DAP3 DNAJB14 PRRC2B BCOR LRPPRC CHD7 NUP153 RBM7 DHCR7 CORO2A SEPTIN7 PTPN2 PDHB RPS6 CNOT1 PDCD11 AKAP8L AKAP8 EIF6 ANAPC7 NSUN5 DIDO1 WTAP PTGES2 CNN1 CTNNA1 TOE1 RFC3 WDR24 STK39 RTCB OSGEP U2AF2 INTS6 MAGED1 SSC4D RBM14 GRN NDUFS3 ZFPL1 ESF1 OSBPL9 PPP1R10 FAR1 SPATA20 ZZZ3 HM13 GSE1 FKBP8 CDC16 ATP5F1C TENM3 SFXN3 EIF3E OTX1 MACROD1 KANSL1 HNRNPDL SENP2 RNF111 SLC27A4 TUBA1C EARS2 GANAB TRAF7 DTNB IKBIP RECQL ZBTB7B SEC61A1 MIB1 MTUS1 NCOA5 PRPF31 RSL1D1 HLTF PSMA1 TRIM4 MYLK KIF4A PIGT S100A8 GNL2 CHAMP1 GFPT1 KPNA6 UBAP2L LARS1 NSMCE1 CEP72 HNRNPH1 SF3B1 RPUSD3 CDKAL1 FHL1 EIF4G2 CAPN1 HSPB1 TTF2 GTF3C5 PTDSS1 ZC3H4 FLNB JCAD UGP2 PTPN14 INTS14 NES ALDOA KDM2A EIF4G1 SAFB2 NOP58 NSMCE3 KPNA2 SEC23B SMC1A PKM CDC27 WDR6 FNDC3B PRKRA PCCB XRCC5 EGR1 SCRIB TMEM41B SEPTIN9 MRPS7 BRD4 RING1 NUP43 DYNC1H1 INO80 AHCTF1 NCAPG APOBEC3C MRM3 DDX20 SRSF3 CKAP4 HSPA9 TRIM38 MED23 RANBP2 RPL7A DIXDC1 NDUFA10 SLC25A5 PHGDH PNPT1 ATP6V1D PPP1R9B MRPS23 EIF2B4 FASTKD4 CPSF3 EIF3A PPIE PSMD7 MRPL37 CPSF7 SMC2 RNMT RPS3 SRSF6 PTPMT1 PBXIP1 MTPAP TFIP11 MRPS27 NGDN PCGF3 CYP51A1 DECR2 GIT2 MAGT1 ALG9 CRIP2 KRI1 SNX8 DKC1 VEZF1 PUF60 RPL23A CDK7 MFAP1 PKP2 YES1 APOBEC3B TMEM209 SLC3A2 HSD17B4 PACSIN3 STXBP3 SRP72 SRRT SUN2 ZNF148 KHDRBS1 KHDRBS3 EIF4A1 SCFD1 NDC80 ACO2 CREB5 CFL1 EEF2 RUNX2 GULP1 GNAI2 ATP5PB NOP2 PKP3 AGFG1 EP300 ERCC3 LOXL1 ATP6V1H GNL3 HADHA SNRNP40 DCAF7 NAT10 PARP14 AP3D1 PSMC5 SMARCA2 ZBTB1 EIF3D AP3B1 RPF2 GTF3C3 EWSR1 YWHAZ AIFM1 SMARCE1 PLCD3 PRPF38A ZBTB20 TIMM44 PARS2 PES1 POLD1 ARHGEF17 PKN2 INTS7 ALDH16A1 RBM45 ACIN1 TRAF2 MTFR1 ZNF608 INAVA LPCAT1 HADHB MAD1L1 SHROOM2 SACK1H TAB2 TMPO ZNF496 MLLT1 LAMC2 SAFB NHSL3 GPS2 MDN1 MRPL22 FDFT1 HSD17B12 SNIP1 SVIL WDR74 YIF1B EFR3A CKAP5 LTF SHPRH PIAS4 ZNF622 POLE RPS16 TMOD3 TASOR2 GTF3C1 CHD1L STIM1 MT-CO2 DHX33 MORC3 SLC25A13 TGFB2 BMP2K TNFAIP1 LAMA5 UHRF1 KIF2A PCCA MRPS18B ZBTB2 CHERP DDX27 EFTUD2 AMOTL1 C2CD4C VPS18 SFSWAP TCF12 COL12A1 NOM1 ACTR8 SAP18 TMEM201 NUP93 TNRC6A RPS23 NDUFS1 HMG20A NUP85 TRMT61A HDAC1 ZCCHC8 PARD6G EXOC4 DNMT1 RDH14 CENPB TCF4 DROSHA ZC3H18 PRRC2C PPIL2 PFKP POLR1E BAZ2A MRM2 TOMM34 PARP1 LLGL1 ZNF638 ARCN1 USP10 CTPS1 TOMM70 SGPP1 CAND1 ARID5B TARS2 PPP1R13L NELFE SLC2A1 AUP1 ARFGAP1 NFIB SIPA1L3 DDX24 CAPN2 HP1BP3 AIMP1 TBL3 STX5 SLC25A15 LMNB2 SRRM1 KRR1 RPL28 SBSN ACAA2 EMC2 LZTS2 GTF2H4 HMCES DDX23 TJP1 WDR43 JUN GSDMA MARK2 ERCC4 ZC3H7A NBN SFPQ IQGAP3 MMS19 SMC6 KIDINS220 PRPF38B DDX18 TAF15 SACK1D LEMD3 ARHGEF2 ASPH NIPSNAP1 NHS RBM6 SLC25A4 NDUFAF4 TUBB4B AHDC1 BCL11B WDR59 MYO6 ORC3 HAPLN3 POM121 MEN1 HS2ST1 ANXA1 LENG8 AFDN USP22 BLZF1 SMARCA1 THOC3 PHLDB1 MNAT1 MRPL45 DNAJB5 POLR1B TRA2A COQ8B DIS3 ZFP36L1 TFRC ATP2A2 SCYL1 WDR1 NIPBL L3MBTL2 DLD AGK FOXK1 CSPP1 SMARCA4 ACOX1 TEX10 XIRP2 PARP9 ACTN1 ATL3 IPO5 ABCF3 SYMPK URB2 ZNF646 CAVIN1 TAF2 SPATA2 AMOT KAT8 CYC1 RBBP7 MATR3 KMT2E MCAT PELP1 PCF11 EPRS1 AP1M1 PFKL WDR3 TMEM131 MTREX XAB2 NFS1 AGPS SLU7 ALDH1B1 SYNPO ZNF318 IDH3B RBM10 CSE1L GPAA1 MTG2 CORO1C TMEM214 RFC2 SORBS2 ZFR WDR11 PYCR2 SMC5 CSRP2 PSMD3 PRDX1 PDS5B GTPBP4 FOXJ2 RBM5 NKRF HMOX1 SRSF9 ARFGAP3 FARSB BAZ1B INTS5 DDRGK1 SNW1 NDUFS8 FASTKD2 PSMD14 MICAL2 SERPINE1 HNRNPAB CMAS RACK1 PABPC1 DDX28 MYH9 PTPN13 TUBB RPS4X BCAS2 ALYREF FYTTD1 GTPBP10 MTA1 RAD21 TOP3A FSCN1 CAMK2G KAT5 YEATS2 HIRA LOXL4 ABCF1 ACSL4 SLC25A22 UTP14A AFAP1 DNAJA4 CUL4A TBK1 SETD1B HELZ ABCB10 CCDC51 TMEM11 RSAD1 DDX49 NOC3L UTRN DAPK3 INTS13 ANLN NIPSNAP2 PDF TRIM24 TNRC18 GNB1 HNRNPM RER1 UTP18 CORO1B SPEN DDX41 EIF3I PDS5A RPS11 CGN KLF16 PIAS3 ACAT1 RPLP1 GTF2I SHROOM3 AQR CCAR1 PDPR EXD2 ARID2 ANAPC5 ME2 UFL1 CD109 LIMA1 MCM7 ZNF592 EZHIP MRPL16 AIMP2 ACSL1 PISD NCBP3 BMS1 URB1 MSH2 AP2B1 PWP2 ESYT1 MICALL2 LUZP1 KAT7 CWF19L1 DNAJB12 ZNF740 RPL7L1 CLPX IPO8 MRPL24 PDLIM2 NIFK SNRPD3 DTX2 SETMAR RXRB NFIX DNAJB1 PLAA CCAR2 CEP170 CHD8 SNRNP70 TMTC3 KARS1 H3C15 CHORDC1 QPCTL PRORP DOCK6 ATP5PO STT3B MRPS34 YARS2 PCBP2 CHD1 RNGTT PRPF40A FBXL18 DDOST DPYSL2 PTBP1 MAGEB2 RRP8 PRPF8 HSD17B11 PYCR3 TAOK1 KPNB1 EIF2A HNRNPK SLC27A1 KIF23 PIMREG CASP14 SGPL1 VDAC3 ZNF280B LOXL2 LUC7L3 EPPK1 YEATS4 SMAD4 MTHFD1 UTP20 PPFIA1 IGF2BP2 JMJD1C EDC3 CTNND1 MTA3 COBL CMSS1 PPFIBP1 NDUFV2 DNAJA1 PRAME FOXK2 NUP42 NEK7 KIF22 NSMCE4A IMP4 FBXL6 ARGLU1 SLF2 SMU1 DVL3 RAE1 INTS3 EED TCP1 MIDEAS MYO18B INTS11 XPO7 PNO1 GMPPA SUZ12 LASP1 DHX9 LTBP2 PRPF4 DNAJB6 YTHDF2 VGF RAB13 COPE CREBBP SPTLC1 DNAJB11 CSTF1 PSMD2 EHMT2 RREB1 NBAS LUC7L MAOA OSBPL3 OXCT1 CIT GOSR1 PRPF3 DPF2 DOCK7 H1-10 XPO1 UTP4 BAIAP2L1 VDAC1 IDH3G P4HA1 RAB10 DHX8 INPP5K CBX8 MYO18A MRPS25 POLDIP3 TINAGL1 HNRNPUL1 CYRIB NCLN FAM91A1 PRR11 TNS1 KPNA3 MYOF SND1 DDX39B SMC4 SETD1A TSPYL2 NUP37 RPN2 LMNB1 SUPT20H XRCC6 MOCS1 RPP30 NNT SERBP1 CLU BRD1 PPP1CA PUM3 TGM1 TAF6L KCTD3 RRS1 SAP30 ANGPTL2 PRKCI SAV1 DERL1 SEC22B IRS1 CD2BP2 RBM27 RNPS1 KANSL2 G6PD KLF5 COPB1 CCN2 VTI1B MACROH2A2 BCLAF1 UTP6 VARS2 IK SBDS ZNF316 CTR9 YTHDC1 SUPT6H PHF6 PGK1 PSPC1 POLR2A SPATS2L PRDX2 RAD50 ZMYM4 KIF20A COLGALT1 NCKAP1 FEN1 G3BP1 STOM DHX40 DPYSL3 ARPC1B RARS1 COX15 OXA1L ARMCX2 GTF3C2 RPSA NTPCR CWC22 MDH1 VCP PNPLA6 SRPRB CEP170B ATAD2 SEC31A P3H3 RFC5 DDX42 PRKCA REPIN1 RBMS1 MTG1 OAS1 CEBPZ EIF4E DLST TMEM43 DHX16 CYB5R3 PAPOLG MGA G3BP2 OXSR1 CDYL STAU2 LSM14A DNAJC3 ARFGAP2 RASSF8 MRPS9 TEAD4 CDK12 SQSTM1 MED1 DNAJB2 USP8 ACSL3 RNF20 MAP1B XRN1 MYO1B RRBP1 CPSF1 SPOUT1 RBMS2 RPA1 SLX4IP PATZ1 GTF3C4 TASOR STXBP2 RBM26 CAPZA1 TIMM50 CPSF2 RANGAP1 DHX36 SACK1G ZC3H15 TADA3 VPS16 TRIM22 VPS45 ZC3H11A APTX HNRNPD RRP12 SMARCA5 RPL14 LTBP1 PPIG TOPORS MPHOSPH8 DNM2 RNF168 DNAJC13 NUDT21 GAR1 LPXN DDB1 ALG3 ZDHHC5 GTPBP6 ATAD1 CAD PALLD SRSF7 HSPA8 PLRG1 FASTKD5 RPL10A PARD3B GOT2 SIN3B EBNA1BP2 KRT2 ANKLE2 CDC73 FAM120A PTPRF MBD2 DHX29 TRIP12 TNS2 NCOR2 DDX55 EPS8 SNTB2 SRSF2 TCF20 ADAR MIIP SMTN PPP1R18 MPHOSPH10 POLR2E MRPS26 PC FIP1L1 TFB2M RPL15 CTNNB1 ZC3HAV1 EEF1G MRPS2 DHRS7B NUP160 SEC24C IARS1 DCTN4 INTS8 TRAF6 U2AF1 SIMC1 ATR TBL2 FAM222B CPSF6 PNKP LPCAT3 WBP11 JUP AAAS TBL1XR1 HIVEP1 RIF1 PDIA6 XRN2 KIFC1 CNOT4 SUPT16H DSC1 SIRT6 CDK10 PEAK1 MTCL1 TRIM3 SEC16A EMC3 SRRM2 NAA15 EEF1D SIN3A NOA1 MRE11 ZNF532 SAMM50 HACD3 CDK17 EIF4A3 FLNA RPS14 SMARCD2 TM9SF3 PIGS MKI67 NSD3 PDIA3 PIK3C2A ZMYM2 TUBA3E RPL13 CDC42EP1 SYNE2 SUFU RRP1 CRYZ CAPRIN1 TRMT1 MECOM INTS1 PARD3 ZNF362 HSP90AB1 PAK4 FASN DHRS7 RNF40 NXF1 BRCA1 MRPS22 SFXN2 HACL2 INTS9 RUVBL2 HCFC1 TPRN HNRNPF NCAPH TGFB1I1 RPRD2 CXXC1 CCT6A PPP1CC POLR1F NCAPD3 TUBA1A MACROH2A1 RAB11FIP5 PLEC WDR36 CLPB ORC2 RBM15 NSMCE2 ZNF219 SP3 DARS1 AKAP17A COPB2 CLEC11A NOL6 AUTS2 SF3B3 RRP1B DHCR24 IQGAP1 FLOT1 NF1 LRCH4 LAMB3 NDUFS7 RDH11 WAC RPL21 HARS2 DDX39A HOXA1 TUBB6 EXOSC3 RPL8 CHD3 EHHADH PPIL4 TOP2B ERH LPP PSMC2 HK2 CAPN5 CCNT1 GPKOW MCCC1 CPSF4 ZNF217 MRPS31 ERC1 SRSF1 SMARCB1 WDHD1 TCERG1 AASS KRT18 POLR3D RIOX1 OSBPL5 TUFM PHC1 SKIC8 DDX21 PTRH2 PCGF1 TACO1 RP9 BAZ1A MAN1B1 EXOSC10 ERLIN1 SLC67A1 USP42 RHOF SF1 MYO19 KANK2 AHNAK FBXO11 ACLY FHL2 SUMO1 WDR5 MAZ CAMSAP3 CHCHD6 METTL15 AXIN1 DHX30 GFAP MOV10 CCNQ MTA2 TRMT6 TRIP6 SERPINH1 POLR2C CDH2 CAPZA2 EPC1 SF3A3 NT5DC2 SNRNP27 EIF4E2 USO1 CBX2 TK1 ARVCF RGPD3 BAG2 RFC4 PLEKHA5 KDM1A TRIM28 DDX51 UBN1 BRMS1 RPL18A TSLIG3A RAI14 TRIOBP ZBTB33 FECH SPECC1 SENP1 PYCR1 CENPN SF3B2 RNF2 HSPA5 MAEA MTO1 FBL ZFC3H1 HNRNPA0 TRIM32 DCD MAP4K4 CBLL1 RPL27A RBPMS2 DDX52 ZMYND8 CCDC47 EIF2D PPHLN1 SSRP1 IQSEC1 HDHD5 TMX1 SQLE ACD TTC14 AGO2 GPX8 SRCAP POLRMT DDX10 RBM33 DDX1 STAG2 FCF1 DDX5 POLR1A AP5B1 ADD3 MSH6 STOML2 NCOR1 PFKM MYH14 BCKDK MCM6 SDHA ANXA11 ATXN2L VRK2 LMO7 PRRC2A NFIA TRA2B RAD54L2 GNB2 SLFN5 ALAS1 SMCHD1 GPBP1L1 MRPL15 YTHDF1 ENGASE NPLOC4 EIF4ENIF1 WDR18 RPL11 CEP55 ZW10 ZDHHC8 SUCLA2 TRUB2 GUF1 HAPLN1 REXO4 ATP5F1B ITPR2 PUM1 SDAD1 TAF4 PLEKHG3 DDX56 SAP130 STIM2 PAPSS1 CDK5RAP1 TP53BP1 TENM2 FRMD6 MEPCE MYO5A PKP4 RACGAP1 ITPR3 EIF3B NOSIP PATL1 COPA ATN1 PRP4K NARS2 MTIF2 ABCB7 LARP4 CHD4 RPL10 RTF2 SMARCC2 HNRNPU FUBP3 PXN NOP14 RBM4 HDLBP NKTR TRAP1 SIPA1 NSF WDR33 MCRIP2 HOXA9 HSPG2 IDH2 MRM1 SORBS3 MED14 SUN1 SMC3 IMMT CCN1 TCOF1 CLPTM1L DDX47 PRPF19 MAK16 RPS10 PDLIM4 JUNB ZNF384 CWC25 S100A9 THRAP3 RPL5 HK1 POLD3 MBOAT7 LONP1 UACA PIGK NUP205 PREB AGRN ALDH18A1 FN1 RPL6 LBR TAP2 DECR1 HNRNPA2B1 AFF4 FARP1 CAPZB RLIM KIF20B THOC1 RBM12B SF3B4 LRRC47 NUP133 TRIM33 ARIH1 TAP1 RPL4 ZNF609 AP1G1 NUP214 ZNF143 HSP90B1 UGDH PML KMT2B ARID1A PSMD11 DLG5 LSR SQOR MAGI1 SRP68 ATM SFXN4 BOP1 LRWD1 MRPS35 TUBB3 LRCH1 NUP155 NUP107 PPP2R1A H1-2 CACTIN SLC35B1 PEX11B SEC23A GLI3 C6orf15 NOL11 CSNK1A1 MICALL1 YME1L1 ADNP2 ING3 CLASP1 IFI16 CARS2 CAMSAP2 DNAJC11 TRIM27 DARS2 ILF3 TRIM56 NDUFS2 L2HGDH LDHB BRAT1 GPATCH8 P3H1 MRPL19 SDF2L1 EIF2S2 MRPL10 ZNF207 TIA1 MAP4K5 PDCD6IP ABHD12 RRP9 DNAJA2 MAP1S RCC1L SLC25A40 RMP64 UBAP2 NUMB DLAT FOXA2 DERA MSH3 LRCH3 GBF1 ACTR3 MCM4 ABCD3 PAPSS2 DNTTIP1 POLR2B USP54 BNC2 HSDL1 TANC2 USP5 DHX15 PSMC4 NUMA1 CSTF3 DNAJC16 RCN2 PDLIM7 HSPD1 VIRMA RAD18 TONSL ABCF2 NSUN2 DDX46 DSP GLS ZNF687 GSK3B PLOD1 PCGF5 TRIM25 HIPK1 SPCS2 ARHGEF7 PCID2 EHMT1 SIPA1L1 PNN SLC25A11 NEMF GOLT1B ZBTB7A RPS3A ERBIN GSTO1 KDM5A SLC25A6 MYADM PPIB TMLHE ADD1 COIL PA2G4 TANC1 RMDN3 HUWE1 ATAD3A EXOSC4 MYO1D LSG1 DDX54 SART1 LRRC59 PHF23 PHLDB2 PPP1R8 UBR5 RPS7 ZNF644 MCM5 WFS1 FKBP4 ARMCX1 USP6NL NUFIP2 HBA1 NOP9 AK4 ACOT9 THOC5 KIAA1217 ASH2L DIMT1 SUMO3 GIT1 SETX RPS9 PRR12 FUS RFC1 MCU ZMYM3 COPG1 EZH2 MLH1 UTP15 CRTC2 EIF5B CAV1 MBD3 ANKFY1 SRCIN1 DCAF13 YY2 ERLIN2 YY1 LDHA PHF14 MACF1 ADNP CHCHD3 RECQL5 NCBP1 ABLIM2 TGM2 KIF2C FBLL1 LUC7L2 TFB1M RERE DDX6 ZC3H13 EIF2S1 DNAJC10 MTHFD1L TSLIG3B VPS26A TECR CDC40 AARS2 TAMM41 U2SURP YWHAE RHBDD2 PRIM2 RBM39 THOC2 FARSA DDX17 NUP210 MRPS15 TROAP PCK2 UGGT1 OSBPL10 NPM1 ANAPC1 HSP90AA1 WDR75 AURKB MTHFD2 MBNL1 CGNL1 SYTL4 HNRNPR RALY GTPBP8 RPL12 CYFIP1 MFN2 PTRH1 VWA8 CORO2B CRNKL1 PAXBP1 DBN1 CPOX GATAD2B SLC25A3 TRABD PLEKHG1 MAF RNF114 ETV6 ERCC2 TET2 GLI1 KIRREL1 RNF216 USP48 CAMSAP1 ILF2 PARP12 POM121C BRMS1L FBRS SMAD2 EIF2AK2 CUL1 DNTTIP2 ACADM FTSJ3 PPP1R12A STT3A RPL7 DPY19L1 NELFB PTPN1 TOP2A PIAS1 CBFB WAPL SPTBN1 INTS10 RPL3 PLEKHA7 MTCH2 GATAD2A P4HB CBR1 NSUN4 RGPD8 ISY1 NOP56 YLPM1 APC SLC25A10 TRAF4 PDHA1 PGAM5 MT-ND4 SPTAN1 ICE1 CDC20 ELAC2 DHRS2 CBX3 CDC5L VAPA MTMR2 SRPRA UQCRC2 SLC7A5 CLTC RPL18 CSRP1 LARP1 RPL9 WRNIP1 RPS8 STEEP1 GTF2H3 PHB1 FADS2 KIAA1671 UQCRC1 CENATAC ARHGEF40 RCC1 MCRS1 PDE12 LMNA RBM22 SCAF8 ZNF24 MEF2D EXOC5 FNDC3A TNRC6B NOL8 KIF5B IARS2 ATP5F1A RBBP4 TCF25 EMG1 ACTR1A NOL9 POLR1C DGCR8 CCT4 PTPN21 TLN1 TRIM8 AIFM2 FLNC TSLIG2 ACTG1 VDAC2 ANKRD17 RHOC DDX50 MCM2 KMT2A ATAT1 AATF ABLIM1 ING4 MAP4K3 PSMD12 TTLL5 SYNCRIP POR RPN1 SLTM NHSL1 PDHX ZBTB25 DST POLR3A NOB1 RBM4B TRRAP NEFL SLC35E1 NONO MORC2 HBS1L TRMT1L PYGB ZNF106 ERAL1 MYO1C SLC16A1 SAMD1 NFIC VAPB RPL19 YBX1 RBM8A PMS2 CSNK2A2 GCN1 SUGP1 RPL24 HNRNPL EMC1 PPP1CB ITPRID2 LONP2 FOXM1 MAP3K20 VPS35 ORC1 SDF2 INTS12 EIF3M TMEM33 SNRPA CSDE1 ARID1B PLK1 AP2M1 CDKN2AIP RPS2 DHX38 GRB10 RCOR1 PRKAG1 FHL3 PSMC1 SRSF5 MRPL38 ZNF516 BAG3 STAT1 SUPT5H ADSL RBM17 USP39 PRPF6 PXDN RAVER1 GPBP1 SART3 IPO7 NCAPD2 KDM3B PIAS2 SEC13 EIF3L PRAG1 PUS1 KIF7 FABP5 BRIX1 NLK ZNF451 CSNK1D ZNF146 TRMT2A MISP LMCD1 CEP135 H1-1 HSDL2 PIGU AP2A1 SMAD1 HDAC3 RCL1 CCNT2 RPS15A DAZAP1 USP3 DUSP11 CLASRP AJUBA PAF1 DPM1 FXR1 RUNX1 TRIO RAN DNAJA3 NOL10 ZC3H14 EXOSC1 GAPDH WIZ SH3BP4 MDC1 WDR82 FANCI ZKSCAN1 SLC25A24 RBM28 CITED2 DHX37 AHNAK2 MAGEC1 FIG4 RPS20 TSFM IMPDH2 DHX34 OPA1 NDUFA9 POP1 MCM3 OAS3 EIF3G MYBBP1A SHMT2 ZBTB39 ZNF280C MRPS5 LEO1 SLAIN2 DYRK1A RBBP6 SON VIM EHD1 NUCLEOLIN HNRNPA3 HNRNPH2 NMD3 RB1 RTRAF MOGS PHF3 PRKDC SRSF11 AMOTL2 GLRX3 OGT ENO1 GIGYF2 TTN TRMT10C PCBP1 RPS5 SMARCC1 HDAC2 GPC1

Column: JCB_202201027_DataS1.xlsx-Accepted_summary-Gene_name
Caption: of these two sets with our list is indicated in Fig. 1 C and **Data S1**  shows T-test significant YFP-PML+ATO/WT U2OS+ATO  Click here for additional data file
Genes (2124): GNB1 HNRNPH1 RPL3 CWC22 GPKOW LIMD1 CPSF1 HSD17B12 ARGLU1 PLK1 TMLHE CEP170B CAPN2 KIFC1 AMOTL2 MOGS SART1 PRRC2A SENP3 TCOF1 HSPB1 RPF2 RBM14 TNS1 LONP1 NDUFS2 NSMCE1 HNRNPC WDR3 EXOC5 LMNB1 PCGF3 CAV1 SETX DNAJC16 COL12A1 VARS1 DROSHA MIDEAS UTP3 PKP2 MAP1B MRPS18B TCP1 GULP1 KMT2B SIN3B TMEM43 RPL23A ZNF592 LDHB HNRNPF SMC4 WDR18 RPL24 SEPTIN9 TOP2A VAPA WDR6 SUN1 TASOR TRIM56 MICALL2 BRAT1 CORO7-PAM16 PAPSS1 MRM3 ALG9 TAOK2 NCAPG RAI14 GTPBP6 H1-4 TAP2 MTCH2 MTA1 DTX3L PMS2 MAZ RPP30 WRNIP1 INTS5 SLC35B1 CCT8 ABCF3 G3BP1 NFIX YLPM1 ING3 LIMS1 EHD1 BRMS1 TRAF7 CLASP1 EMSY CMAS SRSF7 GLYR1 KIF20A WDR33 NOP56 ZBTB39 ACTR3 ERH FECH MCM5 RPL10A STAG1 SRP68 CIT RBM6 PDE12 ZNF638 INPP5K ZNF532 RTF2 ZBTB33 PELP1 RPL13A MICALL1 ARHGEF7 GLI2 MRPL45 WDR11 NDUFV1 KIF20B LSS DDX50 SQOR NOC4L ANXA2 ZMYM4 WDR75 GCN1 RERE ANKLE2 EMC2 RPS20 MKI67 NDC1 MACF1 POLG YTHDF1 PTPN14 FDFT1 MACROD1 SDF2 PUM1 KIF5B SAP18 ACOT9 PRORP SMARCD2 STXBP2 AKAP8L NFXL1 MCM3 AFF4 RPL4 HMOX1 SETD1B SNX8 PDLIM5 TANC2 CDKN2AIP PFKP POGZ ARIH1 MAD1L1 EGR1 RBM25 ESYT1 ZZZ3 DLD HNRNPM GNB2 CSPP1 PPP1CC ARCN1 NUP88 MYO1C NUP188 PUM3 HIVEP2 LMO7 NSMCE4A CCDC47 CCT3 CHD4 HBA1 SRRM2 PCBP1 PARP12 ZNF384 NOLC1 DNAJC13 CREBBP EWSR1 HMG20A USP10 UGDH TOR1AIP1 SLC25A24 CYRIB RNMT RPN1 TPRN RAD21 UBN1 RTRAF POM121 POP1 RPL7 CYFIP1 CNOT1 EMD DHX33 ENO1 MAEA SAMD1 LARS1 CPSF6 HDAC2 SLC3A2 PHB1 MRPS15 TNRC6B DLST RBMX PPP1R13L ZBTB1 INTS1 UTP4 TRIM28 NSUN4 PRR11 RGPD8 PTPRF EIF2AK2 SNTB2 MFAP1 KLF5 ZDHHC5 XIRP2 NCOR2 CDC5L EXOSC1 GNAI2 ENGASE FBRS LAMC2 BAG2 TINAGL1 MAP1S DHRS7B PUF60 SMAD4 GATAD2A GNL2 COPA DDX49 DOCK6 PHLDB1 SFSWAP DDX21 PHF14 FKBP4 HSPG2 RECQL5 MTHFD2 IMPDH2 PSMD7 CCT6A FARP1 PDHB GEMIN5 AGRN MOCS1 RANBP2 RUNX1 EXOSC4 ATR UBR5 CDK12 STOM SMAD2 ZNF622 EHD4 KDM5A CAPZA2 SFPQ LRWD1 PDLIM7 RRBP1 KRR1 SHPRH MRM2 POLR2E SIPA1L3 HK2 TRMT61A KCTD15 HSD17B4 RLIM CHAMP1 MAGEC1 BRD4 HAPLN3 WTAP SRCIN1 PLCD3 CCT5 TM9SF3 SRP72 PSMA7 PRPF38A DAPK3 TUBB3 PDLIM4 HSPA1B PTPN21 PNO1 FANCI PES1 HSPA5 HSPA9 HK1 NCAPH CORO1B TOMM70 LOXL2 RPS10 XRN2 INTS4 PNKP YY2 TAF6L MTA2 THOC1 RFC2 EPRS1 NTPCR ARID1A STOML2 MLF2 USO1 DDX51 ZBTB25 USP8 SPCS2 SLAIN2 KDM3B EP300 PGK1 FARSA COQ8B ZC3H14 STT3B ZMYM2 SUMO3 KIF7 ETV6 TRAF4 ACD DARS2 SAP130 ATXN2L AP3D1 INTS12 TLN1 COLGALT1 IDH3B NOM1 NSMCE3 CDYL NSD3 ATAT1 MPRIP INAVA LMCD1 SRPRA S100A8 RUVBL1 BRCA1 PAF1 H1-2 MYH9 RAB11FIP5 POLR1C STAU2 GSTO1 SLC25A4 CCDC51 NES TRIP6 ERLIN1 ERCC4 STAG2 PLOD1 MCCC1 S100A9 GTPBP10 VWA8 AFG3L2 RECQL IDH2 PSMD11 CLPX NARS1 CHD1 DBN1 RPS6 BRD1 MTCL1 TNFAIP1 NUP133 METAP1 CDK8 PPP1R18 HCFC1 BNC2 DDX20 IQSEC1 STXBP3 DCLRE1B CAPZB DERA SUCLG2 POLD3 SMC6 THOC2 XPC PIMREG ITPR2 TAF15 TINF2 SDAD1 CHD1L BRIX1 DDX10 MACROH2A1 VIM RBM15 KIF23 PWP2 SLX4 RPS2 TMX1 UTP18 TIAL1 LSM14A NBN EBNA1BP2 ARHGEF2 MYO5A MAGEB2 NSUN5 LUC7L3 WDR43 PHLDB2 EFTUD2 EIF4E2 ANAPC5 ALDH6A1 TMEM209 SBSN MCM7 RPS8 SF3B2 LPXN HSP90AA1 DDX19A SCFD1 RBBP5 SRSF3 AP1G1 EPB41L2 RPS23 TONSL IDH3G TRIM25 PHF6 BCLAF1 SLC7A5 MT-CO2 IMP4 NAA15 SLC27A1 MBD2 CCAR1 TRAF2 VDAC3 RAD50 KANSL1 CTBP2 VRK2 DAZAP1 CDK18 RMP64 DPY19L1 NOP58 SMARCA4 PTPMT1 CHERP ACTN4 NOB1 NGDN AGPS HM13 EIF2B4 AJUBA PCCA CBFB PSMC4 NOC2L PSMD3 XPO1 DNAJB5 RDH11 TUBA3E DDX5 UQCRC2 CAMSAP3 PRKCI AURKB DCTN4 RPLP0 ZFR FDXR CBR1 DTX2 FCF1 CNOT4 SLFN5 SF3A3 MAGT1 CWF19L1 AFDN FABP5 EIF4G1 TRPS1 NOL11 MSH3 RACK1 FIG4 ORC3 MRPS34 ORC1 XRCC5 KIDINS220 EHMT1 DNAJA2 CKAP4 SF3B4 SDF2L1 DDX23 TBL1XR1 MAN1B1 RCC1L PPP1R12A FYTTD1 UFL1 SMARCE1 COPG1 H1-10 OSGEP TSFM KRAS USP3 PCCB RBM17 TP53BP1 SRSF6 ATAD1 SLC39A7 PPP1CB PSMD12 RRP7A RNF111 TMEM11 RNF40 PTRH2 CSNK1D YTHDF2 PRPF19 DPM1 ITPRID2 RAB10 EMG1 ANKRD17 FBXL6 PLEKHA7 DHCR24 OTX1 INTS9 PARP14 ARID2 WWP2 P3H1 FUS ATP6V1H GLRX3 CEBPZ ARHGEF40 VPS26A CDC42EP1 RPS3 HADHB PRPS1 SAMHD1 NSRP1 NUP43 YES1 CAPRIN1 AP3M1 ZNF281 PA2G4 SPATS2L MSH6 PRDX2 SLC35E1 RPS11 SAFB2 LDHA ALYREF EIF3G RNGTT TRIM4 AUTS2 TTF2 ZNF316 SEC13 MYO1D DSG1 CEP170 SYNE2 KARS1 ZCCHC8 TRIM27 GTF2I TUBB2B ANAPC1 ATP5F1C CRTC2 EIF4ENIF1 FBLL1 DARS1 DDX17 NCBP3 ACTG1 SMARCC1 APTX SYTL4 PIGK ZNF24 RPS16 DHX36 ILK RBFOX2 SNRPA HBB AK4 TARS2 ELAVL1 MRE11 RCC1 MRPS22 ACTA1 SVIL NNT DNAJB2 YARS2 RBM45 WDR36 FBXO11 PATZ1 DDRGK1 PABPC1 AP2M1 RPL15 POLR2C LTF WIZ RBM8A SUGP1 FASTKD2 SYMPK ARFGAP2 UQCRFS1 MRPS7 NELFB USP6NL DOCK7 ZNF644 MYO18A RPL6 NIPSNAP1 PFKM UHRF1 POLR1B VDAC1 USP34 GBF1 CPSF4 FHL1 SSRP1 APOOL ANXA1 TCF25 SRRM1 RPL13 UTP15 MEN1 HNRNPR GLI1 LIG3 ZNF362 TAF4 SHMT2 RPN2 DHRS7 NUP205 PNPLA6 GFAP AP2A1 PDHA1 ZNF185 CCSER2 POLR2B GTF3C4 TRIM32 POLR3D DNAJC3 WFS1 ADAR PLAA PBRM1 MLH1 THOC3 RBBP4 NARS2 MDN1 RPS7 NOP53 REXO4 SRPRB HBS1L ALDH18A1 APOBEC3C EXOC6B RNPS1 DHX37 MAP1A PIAS1 SKIC8 MYH14 TACO1 CDK5RAP1 PDS5A EIF2S3 POLR2A AMOT TMEM33 H2AZ2 SUCLG1 NHSL3 EPC1 BLZF1 TP53BP2 TIMM50 ARVCF LZTS3 RACGAP1 CAPZA1 FIP1L1 MECOM KDM1A CCN1 CHD8 GIT1 MYOF TASOR2 SACK1D GPATCH8 RTCB METTL15 SLX4IP BMP2K ING4 TAF2 SSC4D NFIB RRS1 SENP2 PTRH1 FBXL18 PAPSS2 GOLT1B LENG8 CRYZ DDX39B PARD3B HNRNPA2B1 PLEKHG1 KIAA1217 PDF TUBB4B FOXRED1 MAOA RAD54L2 VAPB WDR1 HSDL2 MCRS1 FBN2 SIMC1 TRMT1 PRIM2 HNRNPK LEO1 TNRC18 WDR24 PIAS3 SPEN LONP2 NXF1 INTS8 NBAS TRA2B H3C15 AMOTL1 DLG5 ANKFY1 COMMD3-BMI1 CYTH3 YTHDF3 G6PD BMS1 SLC16A1 SLC25A13 PSMA1 ZC3H13 NDUFA10 ZC3HAV1 CPNE3 PARD6G ACLY CCNT2 TMEM214 SMARCB1 TRIM24 PRDX1 DHX40 DUSP11 SQLE CDK9 USP5 AATF SRSF9 MEF2D TSLIG3A CMSS1 CSE1L MYO1B TSLIG3B NUP155 PAPOLG RARS1 ERAL1 PRPF4 RDH14 MTIF2 SF3B1 IARS1 OSBPL5 TRIM8 SMARCC2 MYADM PRPF38B SCRIB KRT18 MCU ZNF687 TMEM201 ZNF609 HNRNPH3 KIF22 PAICS CYB5R3 CDKAL1 POLRMT TTLL5 ARFGAP1 UBAP2L NHS HSPB8 PPP2R1A SMC3 SPTLC1 RFC3 TAOK1 PRP4K DMAP1 CREB5 ZC3H18 RPL9 INTS10 INO80 AASS P4HA1 AXIN1 ONECUT2 RPS27A AAAS RPL7A PLEKHG3 CCT7 SUFU MRPL15 CBX2 TUBB6 SHROOM3 FHL2 HIVEP1 WBP11 CHCHD6 OXSR1 SETD1A RGPD3 SETDB1 PSMC6 COPB1 DYNC1H1 NOL6 DCD PPIE PUS1 SLC25A40 TAB2 PIK3C2A PAXBP1 EXOSC3 RXRB ACTR2 RNF168 POR CACTIN MAGED1 DTNB DDX3X MTPAP HNRNPA1 NUMB SLC25A3 ZNF148 LPCAT1 LEMD3 GPAA1 NUP62 ABCF2 CHCHD3 SERPINH1 DLAT TUBA1C ANXA11 SAP30BP MARK2 RRP8 COPB2 PC PCF11 SEC24C ZMYND8 CDC20 DYRK1A YEATS4 WDR74 RRP12 ZNF598 PFKL RBPMS2 AQR UBAP2 NDUFS7 ZNF496 DIMT1 SERPINE1 PSPC1 EEF1A1 LRRC59 NIFK DNAJB12 GTF2H3 TMPO MAGED2 RPS14 ZNF318 DNAJC10 LAMB3 RPS9 EPPK1 LRCH3 ADD1 HACL2 ACTR8 ALG3 NUFIP2 PIAS2 MPHOSPH8 HNRNPL POM121C CORO2B LASP1 PPIL4 MCAT EDC3 NUP37 STIM2 FOXM1 STAU1 GLUD1 SNRPD3 INTS11 RASSF8 TRIM22 PRRC2C MRPS25 HNRNPD KCTD10 ACTN1 CGN ELAC2 SLC27A4 STRBP DAP3 POLR3A PPIB MICAL2 AHCTF1 RBM26 ZC3H15 IRF2BP2 IARS2 SMC1A SRSF1 MED12 LTBP1 PLAT DDX28 HEATR1 CBLL1 CLPB RBM5 ZNF143 HDAC3 UTP20 SIPA1L1 FSCN1 ALDOA DHX15 RUVBL2 KHDRBS1 CPSF3 RPL21 PPP1R8 SIRT6 RRP9 CSNK2A1 SMARCA5 DDX6 SLC25A12 KMT2E AP3B1 MDC1 RCL1 MPHOSPH10 HS2ST1 NHSL1 MOV10 VPS16 TFRC GLI3 FN1 CSRP1 KIF2A GPC1 SEC16A MSH2 TERF2 SEC22B ZNF652 MORC2 CHORDC1 CKAP5 GTPBP4 SNRNP27 CORO1C RFC5 USP42 DECR2 PTCD3 SUZ12 OAS1 CNOT12 TEAD4 RBM4B HNRNPDL MATR3 DDX56 TRIM33 PHGDH SRCAP PRPF8 PIGS TMEM41B INTS3 TMEM131 ITPR3 MED24 CD2BP2 HOXB8 PTBP1 ZC3H11A FNDC3A MYO6 AP1M1 NOP14 ACOT2 CSDE1 ZFYVE1 DDX41 NKTR PRR12 EEF2 DDX47 CFL1 EIF4A1 ARID5B RSL1D1 WDR82 MAGI1 TUBB LTBP2 KHDRBS3 AP5B1 LMNA PDCD6IP IQGAP1 TUBA1A ATP5PO PALLD AP2B1 GUF1 CHTF18 RBM15B KAT5 DDB1 CCT4 EXD2 ZBTB20 TSLIG2 CCNT1 HSD17B11 USP48 CLTC NPM1 ARFGAP3 MYH10 PRKRA CLASRP IQGAP3 MAP3K20 CD109 REPIN1 SCD5 ARPC1B ASH2L NELFE GIT2 KRI1 LMNB2 HDLBP SACK1H RNF213 EED THOC6 RPL18 NCOR1 GSE1 PRPF6 PRRC2B WAC PAK4 HNRNPUL1 MYO19 LUC7L POLR1E MNAT1 IRF2BP1 ZNF207 SLC25A1 GPBP1L1 GNL3 SF1 ZNF280B CENPN ARMCX2 SLC25A15 FAF2 TIMM23 DVL3 PPIL2 SEC61A1 NOL10 ESF1 TIMM44 RASA4B RMDN3 NONO ZFP36L1 PXN SEC23A ARID1B AMY1A RBM22 CLEC11A CUL4A FBL NDUFA9 RRP1 DPF2 ILF3 PKP4 CCAR2 TENM2 SLC2A1 TOP3A DNM2 TGM1 CDC16 UGP2 AGK MTG2 RPL11 MTO1 NSF RALY TARDBP NDUFS8 MRPL37 DDX39A SERPINB3 RPL5 RP9 PSMD2 TNRC6A NEFL CEP55 PCID2 LRCH4 SLTM TRMT10C SBDS ZMYM3 ZFHX3 PARS2 RPL19 KIF4A GTF2H4 LBR SNRNP40 CYP51A1 ARMCX1 ZNF106 ALDH16A1 CBX3 HOXA9 BUB3 ZMYM5 APOBEC3B AIFM1 SHROOM2 MCM4 RAB13 DNTTIP2 P3H4 LPP STIM1 DST P4HB TUBA1B DNMT1 SERBP1 CDH2 RCN2 RPL7L1 ADNP2 THUMPD1 URB2 MISP TPM3 MRPS27 RSAD1 CEP135 DSC1 LUC7L2 SFXN1 EIF6 TRMT2A DIXDC1 IKBIP PLEKHA5 NKRF SMCHD1 CTNNB1 RER1 EIF3D ATL3 TRABD LSG1 DHX38 FARSB SORBS2 FRMD6 UACA LARP4 MYEF2 SNRNP70 ZKSCAN1 SPOUT1 CSNK1A1 ATAD2 SLC25A10 HIPK1 ATXN2 RNF20 HNRNPU MED1 ACSL1 MRPL10 MED16 SLC12A7 CTR9 KPNA2 RING1 EHMT2 USP54 SEPTIN7 NDUFV2 SRRT LAS1L CARS2 EIF3M GPBP1 CTNND1 BAIAP2L1 RNF114 SPATA20 PHC1 ABLIM2 CCNQ CDK11B RBM7 TET2 YIF1B HSPA8 RBM27 HADHA CLU EFR3A ERBIN DCTN1 CLPTM1L OSBPL10 DDX42 RRP1B KDM2A CGNL1 ATP1A1 FAR1 GTF2H2C AIMP2 DNAJB1 EIF3I CSRP2 CTNNBL1 RPL18A BRMS1L GLE1 NSA2 ACO2 RBM10 DGCR8 CSTF3 CHD7 RIOX1 H2BC15 TRIOBP PLOD3 CHD3 ANLN NOA1 SART3 ACIN1 HLTF ZNF512 DCAF13 COPE FLNA MEPCE IK GOT2 CAMK2G OSBPL3 MYO18B PKM TAP1 PCGF1 SHKBP1 ABCD3 ACSL4 SAV1 MTHFD1L VGF ZNF451 TOPORS SORBS3 SRSF10 KRT2 HARS2 AKAP17A EXOSC10 LGALS3BP FOXK1 BCKDK SNIP1 RBM33 SMTN YY1 SMPD4 DNAJA1 TRIM21 GLS NDUFS1 TNPO1 LRRC47 TMTC3 RPRD2 PEX11B L2HGDH MTA3 STAT1 ERC1 TAMM41 ZNF219 PDIA3 CDC27 FKBP8 RBM12B PTPN2 SETMAR LAMA5 PPP1CA EP400 POLE PHB2 AHNAK PLEC DIDO1 PRKCA HNRNPA3 PEAK1 SUMO1 SLC25A11 MACROH2A2 ARHGEF17 MED14 KIRREL1 DHX9 INTS13 GAR1 PRKCD NUP153 DNAJC11 TFB1M P3H3 CAMSAP1 MORC3 EIF3L SEC23B TGFB2 ZC3H4 RNF216 H2AC20 SQSTM1 TADA3 RAVER1 PSMC5 PDLIM2 TFB2M TJP1 PKP3 DHX29 SYNCRIP TMOD3 PPHLN1 NOP9 NIPSNAP2 MCM3AP EIF3A PARP9 SLC30A7 LRCH1 PCGF5 YME1L1 EIF2S2 RFC4 SDHA METTL17 GRN CPSF7 TRMT1L UTP14A PIAS4 LOXL4 KDM5B ZBTB7A XAB2 EMC3 ATP5F1A U2AF2 FLII MRPL24 MT-ND4 KCTD3 NOL9 CTCF HMCES XRN1 UTP6 FTSJ3 EARS2 JMJD1C CAND1 JUNB SFXN2 APC PATL1 RANGAP1 TRIP12 PHF23 ACSL3 KLF16 NCOA5 PREB GIGYF2 ZNF280C PYGL CENPB CAPN1 HELZ ACTR1A PPP1R10 SPECC1 CDK17 ZW10 WDR46 STEEP1 ACAT1 SRSF11 PYCR3 COIL TBL2 CSTF1 HNRNPA0 SNRPN PYCR2 EHHADH SPTAN1 ACOX1 IRS1 PHF3 RBBP7 SGPL1 FAM120A PPFIA1 TRAF6 ARHGAP21 ATN1 LIMA1 CDC40 BAG3 OPA1 EIF3C GAPDH THRAP3 RPL8 GTF3C3 LUZP1 API5 POLR1F EEFSEC USP22 ZNF217 GOSR1 ARMCX3 PPFIBP1 NOSIP HACD3 EIF3E AUP1 FOXJ2 YWHAZ EXOC4 MYLK EEF1G SAFB ALAS1 RHOC RPA1 EZHIP PARD3 SCYL1 MTG1 PYCR1 CXXC1 ME2 MFN2 MAP3K7 LLGL1 FLNC PDS5B KPNA6 KPNA3 TGM2 NOC3L MAP4K4 MRPL22 ZC3HAV1L DNMT3A INTS14 RPL17 TMX2 EIF5B ORC2 RPL12 TENM3 EIF4A3 OGT PARP1 NSUN2 MIB1 EPS8 HSP90AB1 ABHD12 RFC1 NPLOC4 FOXA2 ATP6V1D PRPF40A NCAPD3 ATM CNP TJP2 EIF4E GMPPA URB1 RPL27A SCAF8 RBM4 MMS19 KIF2C TFIP11 AIMP1 ISY1 VCP ACADM PCBP2 SMARCA2 TTC14 JUP DDX52 RPL10 RPUSD3 TUFM SUGP2 ZBTB2 DPYSL2 ZFC3H1 RPS15A ZC3H7A GSDMA FXR1 ABCB10 GET3 FEN1 VPS45 HUWE1 MLLT1 SGPP1 PYGB SON CYC1 MTMR2 XRCC6 CBX8 NUP93 NDUFAF4 NFIA NAT10 THOC5 RIF1 KANSL2 RPL28 HDHD5 CTNNA1 PDIA6 TBL3 STT3A ATAD3A PDHX UPF1 MRPS23 U2SURP CAD NFS1 C2CD4C ATP2A2 MRPS26 XPO7 MYBBP1A TOMM34 DRG1 TRMT6 HSDL1 RAE1 PDPR MAF PTDSS1 NUP210 UQCRC1 ADSL TRUB2 DIS3 IMMT OXCT1 CDK10 DDX1 LPCAT3 PXDN IPO7 PNN ABCF1 TTN FADS2 CAVIN1 BAZ2A DHX16 IPO5 RPS4X POLR1A ANGPTL2 CRIP2 DCAF1 MYL12A CSNK2B NCLN PIGU SLF2 RPL14 MBNL1 SLU7 RBBP6 CAMSAP2 CAPN5 TROAP TNS2 DDX54 AFAP1 GANAB YWHAE MRPL16 FAM91A1 SEC31A CITED2 PPP1R9B ZNF146 CCN2 ADD3 IPO8 MRM1 TRA2A FUBP3 TCF12 LRPPRC RB1 CRNKL1 SLC2A3 DERL1 IFI16 NUP85 BCAS2 TOE1 DNAJA4 RPS18 SUPT16H ECI1 DHX30 CWC25 HDAC1 RAD18 RBM28 EEF1D ASPH AHDC1 VTI1B LARP1 GSK3B EIF2A NLK PPIG SUN2 NDE1 PSMC1 NFIC TLE3 H1-1 ACTL6A SP3 NSMCE2 PRPF31 RREB1 CDC73 NT5DC2 INTS7 ZNF646 RPSA SUPT20H GPX8 TRAP1 SIN3A MRPS35 OXA1L WAPL SPTBN1 NCAPD2 ZNF326 STK39 UTRN DHCR7 KAT8 SGF29 ERCC3 HNRNPLL SAP30 IGF2BP2 GAS6 SNRNP200 BAZ1B ZBTB7B MRPS2 COBL AHNAK2 MRPS31 RPS3A DPYSL3 NDUFS3 DDX18 SOAT1 NEMF CPSF2 TIA1 MAK16 HIRA PPAN-P2RY11 TAF1 DCAF7 RBM39 NOL8 HNRNPAB PTGES2 FASN ING5 DKC1 GRB10 MED23 KMT2A SMC5 RAN PISD VPS35 MCRIP2 PIGT VIRMA DDX27 NUP160 BUD23 ATP5PB NUMA1 RHOF PSMD14 PLRG1 DHRS2 FLNB CENATAC PSMC2 MCM2 RCOR1 MAP4K5 XRCC1 GTPBP8 SETD2 PRKAG1 ABLIM1 LSR G3BP2 ZNF740 MRPL19 HSD17B10 WDR59 PRAME FLOT1 YEATS2 CDK7 CNN1 TGFB1I1 PSMC3 ERLIN2 MDH1 SND1 PRKDC KAT7 GPS2 RPL26 AGO2 SACK1G HSPD1 NUP98 BCOR KPNB1 SH3BP4 ZNF516 BCL11B DNAJB11 AKAP8 NEK7 GFPT1 DSP ATP5F1B RBMS2 ABCB7 ZFPL1 GATAD2B SMU1 DNAJA3 SBNO2 SMAD1 RPS5 MIIP DECR1 PDCD11 NIPBL UGGT1 RBMS1 EIF4G2 GTF3C1 LOXL1 SMC2 MGA AARS2 NUP42 CTPS1 MTUS1 DDX46 C6orf15 SENP1 FOXK2 TRIM38 TUBG1 TK1 YTHDC1 EIF3B HNRNPUL2 WDR5 MAP4K3 ADNP MRPS9 SUPT5H L3MBTL2 SUCLA2 JCAD QPCTL USP39 DDX55 KANK2 HSP90B1 MTHFD1 SAMM50 PRAG1 RPLP1 CDC23 MRPS5 EZH2 SIPA1 PBXIP1 HNRNPH2 SMARCA1 JUN CASP14 MRPL38 PGAM5 POLD1 ANAPC7 NUDT21 NDC80 EIF2D SF3B3 SPATA2 BAZ1A GTF3C5 PACSIN3 NUCLEOLIN ALDH1B1 SFXN3 MED19 SENP6 PCK2 MCM6 INF2 FASTKD5 WDHD1 PRPF3 HP1BP3 NCKAP1 TCF4 RUNX2 VPS18 MTFR1 FAM222B KIAA1671 VARS2 CSNK2A2 TANC1 PTPN1 RHBDD2 TRIM3 DNAJB14 TECR VEZF1 DNTTIP1 POLDIP3 DDOST NUP107 SNW1 SLC67A1 BOP1 SLC25A6 EIF2S1 ERCC2 HOXA1 PTPN13 OAS3 NUP214 CUL1 OSBPL9 NMD3 COX15 CORO2A DHX34 CLK3 TRRAP SFXN4 LZTS2 VDAC2 ZNF608 BPTF MBD3 H4C1 GTF3C2 TOP2B MBOAT7 ACAA2 TEX10 TRIO DNAJB6 SRSF5 CPOX PNPT1 HAPLN1 FNDC3B TCF20 INTS6 SYNPO ILF2 KTN1 PABPC4 TCERG1 FASTKD4 LTBP4 AIFM2 MTREX SUPT6H ZDHHC8 PKN2 FHL3 DDX24 SRSF2 SLC25A5 RNF2 ICE1 NCBP1 TBK1 TSPYL2 SLC25A22 AGFG1 YBX1 STX5 PCNA CEP72 DHX8 EMC1 NOP2 U2AF1 NF1
